Paper: PMC2850933
Source: Rummagene, which extracts columns of genes from supplementary tables. Genes are given as human symbols even where the study used another organism, and not in the table's order.

Column: mv-v16-611.nxml--Gene
Caption: gene, glyceraldehyde-3-phosphatedehydro-genase (GAPDH), as an internal control. PCR was performed using specific primer pairs (**Table 2**)  Primer pairs used in reverse transcription-polymerase chain reaction detection. Keratin 3 (K3), neuron-specific enolase (NSE), VDAC3, CLCN3, SLC4A4, and Na+-K+ -ATPase were the fluid transport association protein of the corneal endotheliumK3VimentinNSECollagen VIIINa+/K+ -ATPaseCLCN3SLC4A4VDAC3GAPDHACTB
Genes (7): ACTB, GAPDH, ENO2, SLC4A4, VDAC3, KRT3, CLCN3
